Paper: PMC9113792
Gene lists read by software from the paper's tables and supplementary files (Rummagene). Names were converted to human gene symbols, whatever the organism studied; row order is not kept.

Column: dgac048.nxml--Nearest_gene
Caption: Genetic variants used in the conservative analysis are listed in **Table 1**  Characteristics of instrumental variables for circulating adipokines in the conservative analysisKNG1ADIPOQPDE3ACCDC92LOXL1CDH13ZFP36L2THADARPN1SF3B5PLAGL1GSDMCPSMD3MCEMP1RETNACTR3CRBP4
Genes (17): ACTR3C ADIPOQ CCDC92 CDH13 GSDMC KNG1 LOXL1 MCEMP1 PDE3A PLAGL1 PSMD3 RBP4 RETN RPN1 SF3B5 THADA ZFP36L2
